Source: Rummagene, which extracts columns of genes from supplementary tables. Genes are given as human symbols even where the study used another organism, and not in the table's order.

Genes (5): MUC6 MUC5AC MUC2 SOX2 CDX2
Column: DM2016-1532791.nxml--Antibody
Caption: CDX2 and mucins MUC5AC, MUC6, and MUC2, using the antibodies and conditions described in **Table 1**  Primary antibodies and immunohistochemistry conditions used in this studyCDX2MUC2MUC5ACMUC6SOX2

Paper: PMC5059566
